Paper: PMC4167052
Gene lists read by software from the paper's tables and supplementary files (Rummagene). Names were converted to human gene symbols, whatever the organism studied; row order is not kept.

Column: es503110j_si_001.pdf-0-CA
Caption: es503110j_si_001.pdf
Genes (5): CD44, ID1, FLT3LG, AQP1, DCX
